Paper: PMC9888347 (part 1 of 4)
Source: Rummagene, which extracts columns of genes from supplementary tables. Genes are given as human symbols even where the study used another organism, and not in the table's order.

Column: 41375_2023_1824_MOESM3_ESM.xlsx-3-gene
Caption: To unravel the biological underpinnings, we performed scRNA-seq on the BAL sample including 6,04**2**  Supplementary Table 2
Genes (738): ABCB1, ABI3, ABLIM1, ACP5, ACTB, ACTG1, ACTN4, ACVR1, ADA, ADAM19, ADAT2, ADD3, ADGRE5, ADI1, ADTRP, AGMAT, AGTRAP, AHNAK, AKAP13, AKIP1, AKTIP, ALOX5AP, ANK1, ANKS1B, ANTKMT, ANXA1, ANXA6, AOAH, APMAP, APOBEC3C, APOBEC3G, APOL3, AQP3, ARAP2, ARHGAP26, ARHGEF1, ARHGEF12, ARID5B, ARL3, ARL4C, ARL6IP1, ARL6IP5, ARPC5L, ASNS, ATF4, ATP10D, ATP13A3, ATP1B1, ATP2B1, ATP6V0A1, ATP7A, ATP8A1, ATRX, B3GALT2, B3GNT2, BABAM2, BACH1, BATF, BBC3, BBLN, BCL2L11, BCL7C, BEX3, BHLHE40, BIN1, BST2, BTG1, BTN3A2, C12orf57, C12orf75, C1orf162, C3AR1, CALCOCO1, CALM3, CALR, CAPG, CAPZB, CARD16, CASP8, CBLB, CCDC141, CCDC167, CCDC50, CCDC71L, CCL20, CCL3, CCL4, CCL4L2, CCL5, CCND2, CCNG2, CCR4, CCR5, CCR6, CCR7, CD2, CD200R1, CD247, CD27, CD28, CD4, CD40LG, CD5, CD52, CD55, CD59, CD6, CD63, CD69, CD7, CD70, CD74, CD79B, CD80, CD81, CD82, CD8A, CD8B, CD9, CD96, CDC25B, CDKN2A, CDKN2B, CDV3, CEACAM1, CEBPB, CEP55, CFAP20, CHD7, CHN1, CHST12, CKLF, CLDND1, CLEC2B, CLEC2D, CLIC1, CLIC3, CLNK, CMTM6, CMTM7, COQ8A, CORO1B, COTL1, CPNE2, CPNE7, CREM, CRIP1, CRIP2, CRTAM, CSF1, CSF2, CSGALNACT1, CST7, CTLA4, CTSB, CTSC, CTSH, CTSL, CTSW, CUL9, CXCR4, CXCR6, CYB561, CYRIB, DAAM1, DARS1, DDB2, DDIT3, DDIT4, DESI1, DGKA, DIAPH1, DIP2B, DLG3, DNPH1, DPP4, DPYSL2, DSE, DSTN, DTHD1, DUSP16, DUSP4, DZIP3, E2F3, EEF1A1, EEF1B2, EFHD2, ELK3, EMP1, ENO1, ENTPD1, EOMES, EPB41, EPHA1, EPSTI1, ERI1, ETHE1, ETV1, EVL, EZR, F2R, F5, FABP5, FAM110A, FAM241A, FAM89B, FANK1, FAS, FASLG, FAU, FBP1, FCMR, FCRL3, FKBP11, FKBP5, FLT3LG, FOSL2, FOXO1, FOXP3, FRMD4B, FRY, FTL, FUT7, FXYD1, FXYD5, FYB1, GABARAPL1, GADD45A, GADD45B, GADD45G, GALNT2, GAPDH, GBP1, GBP2, GCA, GCHFR, GCNT1, GGA1, GGA2, GIMAP1, GIMAP4, GIMAP7, GIMAP8, GK, GLRX, GMFG, GNAQ, GNAS, GNLY, GNPTAB, GOLIM4, GPHN, GPI, GPR174, GPR18, GPR183, GPR65, GRK5, GRPEL2, GTF3C1, GTF3C6, GYG1, GYPC, GZMA, GZMB, GZMH, GZMK, GZMM, HAPLN3, HAVCR2, HBP1, HCST, HDAC7, HLA-A, HLA-DMA, HLA-DPA1, HLA-DPB1, HLA-DQA1, HLA-DRA, HLA-DRB1, HLA-F, HLTF, HMGN1, HOPX, HPGD, HS3ST3B1, HSPA1A, HSPB1, HTATIP2, HTRA1, HYCC1, ICA1, ICAM2, ICOS, ID2, ID3, IFI27L2, IFI44, IFI6, IFITM1, IFNAR2, IFNG, IGF2R, IKZF2, IKZF3, IKZF4, IL10RA, IL17RE, IL1R1, IL1R2, IL23R, IL26, IL2RA, IL2RB, IL2RG, IL32, IL4I1, IL6R, IL7R, INPP5F, IPCEF1, IRF1, IRF4, IRS2, ISG20, ITGA1, ITGA6, ITGAE, ITGAM, ITGB1, ITGB2, ITGB7, ITM2A, ITM2C, JAML, KAT2B, KDM5B, KDSR, KLF13, KLF2, KLF3, KLF9, KLRB1, KLRC4, KLRD1, LAG3, LAIR2, LAPTM4B, LAPTM5, LAYN, LCP1, LDHA, LEF1, LEPROT, LFNG, LGALS3, LGALS9, LIMD2, LIMS1, LITAF, LMNA, LMO4, LRRC61, LST1, LTA, LTB, LY6E, LYAR, LYPLA1, LYST, M6PR, MAF, MAGED2, MAL, MAP3K1, MAPK13, MAST4, MATK, MED15, METRNL, MGAT4A, MGST2, MIS18BP1, MKNK2, MKRN1, MLLT3, MNAT1, MORC3, MT-ATP6, MT-ATP8, MT-CO2, MT-CO3, MT-CYB, MT-ND1, MT-ND2, MT-ND3, MT-ND4, MT-ND4L, MT-ND5, MT2A, MX1, MXD4, MYADM, MYBL1, MYC, MYL12B, MYL6, MYL6B, MZT2B, NAMPT, NANS, NAP1L4, NAPG, NCF4, NCOA3, NCOR1, NCOR2, NCR3, NDRG1, NDUFB2, NELL2, NETO2, NFE2L2, NHS, NHSL2, NICOL1, NINJ2, NKG7, NOP53, NOSIP, NPDC1, NR3C1, NSD3, NSMCE1, NSUN6, NT5C, NTRK2, NUCB2, OAS1, OAZ1, OPTN, ORAI2, OSTF1, OTUD5, OTULIN, P2RY8, PABPC1, PAIP2, PAK2, PBXIP1, PCED1B, PCSK1N, PDCD1, PDCD4, PDE3B, PDE4A, PDE4D, PECAM1, PELI1, PGM2L1, PHACTR2, PHTF2, PIM2, PIM3, PITPNC1, PKD2, PKIG, PKM, PLA2G2C, PLAAT4, PLEK, PLEKHF1, PLEKHG3, PLIN2, PLP2, PMAIP1, PMCH, POU2F2, PPA1, PPARG, PPM1G, PPP1R14B, PPP2R5C, PRDX1, PRDX6, PREX1, PRF1, PRKCH, PSME2, PTER, PTGER2, PTK2B, PTMS, PTP4A3, PTPN22, PTPN4, PTPN7, PTPRC, PYHIN1, R3HDM4, RAB11FIP1, RAB27A, RAB29, RABEP1, RASA3, RASGRP2, RASSF1, RASSF3, RBL2, RBM17, RBPJ, RCAN3, REXO2, RGCC, RGL4, RGS1, RGS16, RGS9, RHBDD2, RILPL2, RIPOR2, RNF213, RORA, RPL10, RPL11, RPL12, RPL13, RPL13A, RPL14, RPL15, RPL18, RPL18A, RPL19, RPL21, RPL22, RPL23, RPL23A, RPL26, RPL27A, RPL29, RPL3, RPL30, RPL32, RPL34, RPL35A, RPL36, RPL36A, RPL37, RPL37A, RPL38, RPL39, RPL5, RPL7, RPL8, RPL9, RPLP0, RPLP1, RPLP2, RPS11, RPS12, RPS13, RPS14, RPS15A, RPS16, RPS18, RPS2, RPS20, RPS21, RPS23, RPS24, RPS25, RPS27, RPS27L, RPS29, RPS3, RPS3A, RPS4X, RPS5, RPS6, RPS8, RTKN2, RUNX3, S100A10, S100A11, S100A4, S1PR1, S1PR4, SAMD3, SAMHD1, SAT1, SDC4, SDF4, SELL, SELPLG, SEPTIN11, SERINC5, SERPINB9, SERPINE2, SH3BGRL, SH3BGRL3, SH3BP5, SH3YL1, SHISAL2A, SHMT2, SLAMF7, SLC12A6, SLC16A1, SLC16A7, SLC25A4, SLC35G1, SLC38A1, SLC41A1, SLC44A2, SLC4A10, SLC5A3, SLCO3A1, SMAP2, SMCHD1, SMCO4, SMS, SNX9, SOCS3, SOD1, SORL1, SPATS2L, SPINT2, SPOCK2, SPRY1, SPTAN1, SQLE, SQOR, SQSTM1, SRGAP3, SRGN, SSBP3, ST3GAL5, STAM, STAT1, STING1, STX8, SUB1, SVIL, SWT1, SYTL2, SYTL3, TAGAP, TAGLN2, TBC1D4, TBCD, TC2N, TCEAL4, TCF7, TESC, TESPA1, TFRC, TGIF2, THEMIS, TIAM1, TIGIT, TIMP1, TLE4, TLE5, TM9SF2, TMEM123, TMEM154, TMEM167A, TMEM63A, TMSB10, TMSB4X, TMT1A, TNF, TNFAIP3, TNFRSF13B, TNFRSF18, TNFRSF1B, TNFRSF25, TNFRSF4, TNFRSF9, TNFSF10, TNFSF12, TNFSF14, TNFSF4, TNFSF8, TNIP3, TOX, TP53I11, TPP1, TPT1, TRABD2A, TRAK2, TRAT1, TRMT1L, TRPS1, TSHZ2, TSPAN18, TSPAN2, TTN, TULP4, TXN, TXNIP, TYMP, UBASH3B, UBC, UCP2, UGP2, UPP1, USP28, UXS1, VAV3, VCL, VDR, VIM, VMP1, WDR74, WNK1, WSB1, XCL1, XCL2, YBX3, YPEL2, YPEL3, YWHAH, YWHAQ, ZBTB32, ZBTB38, ZBTB7A, ZC2HC1A, ZC3H12D, ZCCHC14, ZEB2, ZFP36, ZFP36L1, ZNF101, ZNF292, ZNF580, ZNF683, ZNRF1, ZYX

Column: 41375_2023_1824_MOESM3_ESM.xlsx-3-ENSEMBL_ID
Caption: To unravel the biological underpinnings, we performed scRNA-seq on the BAL sample including 6,04**2**  Supplementary Table 2
Genes (725): ABCB1, ABI3, ABLIM1, ACP5, ACTB, ACTG1, ACTN4, ACVR1, ADA, ADAM19, ADAT2, ADD3, ADGRE5, ADI1, ADTRP, AGMAT, AGTRAP, AHNAK, AKAP13, AKIP1, AKTIP, ALOX5AP, ANK1, ANKS1B, ANTKMT, ANXA1, ANXA6, AOAH, APMAP, APOBEC3C, APOBEC3G, APOL3, AQP3, ARAP2, ARHGAP26, ARHGEF1, ARHGEF12, ARID5B, ARL3, ARL4C, ARL6IP1, ARL6IP5, ARPC5L, ASNS, ATF4, ATP10D, ATP13A3, ATP1B1, ATP2B1, ATP6V0A1, ATP7A, ATP8A1, ATRX, B3GALT2, B3GNT2, BABAM2, BACH1, BATF, BBC3, BBLN, BCL2L11, BCL7C, BEX3, BHLHE40, BIN1, BST2, BTG1, BTN3A2, C12orf57, C12orf75, C1orf162, C3AR1, CALCOCO1, CALM3, CALR, CAPG, CAPZB, CARD16, CASP8, CBLB, CCDC141, CCDC167, CCDC50, CCDC71L, CCL20, CCL3, CCL4, CCL4L2, CCL5, CCND2, CCNG2, CCR4, CCR5, CCR6, CCR7, CD2, CD200R1, CD247, CD27, CD28, CD4, CD40LG, CD5, CD52, CD55, CD59, CD6, CD63, CD69, CD7, CD70, CD74, CD79B, CD80, CD81, CD82, CD8A, CD8B, CD9, CD96, CDC25B, CDKN2A, CDKN2B, CDV3, CEACAM1, CEBPB, CEP55, CFAP20, CHD7, CHN1, CHST12, CKLF, CLDND1, CLEC2B, CLEC2D, CLIC1, CLIC3, CLNK, CMTM6, CMTM7, COQ8A, CORO1B, COTL1, CPNE2, CPNE7, CREM, CRIP1, CRIP2, CRTAM, CSF1, CSF2, CSGALNACT1, CST7, CTLA4, CTSB, CTSC, CTSH, CTSL, CTSW, CUL9, CXCR4, CXCR6, CYB561, CYRIB, DAAM1, DARS1, DDB2, DDIT3, DDIT4, DESI1, DGKA, DIAPH1, DIP2B, DLG3, DNPH1, DPP4, DPYSL2, DSE, DSTN, DTHD1, DUSP16, DUSP4, DZIP3, E2F3, EEF1A1, EEF1B2, EFHD2, ELK3, EMP1, ENO1, ENTPD1, EOMES, EPB41, EPHA1, EPSTI1, ERI1, ETHE1, ETV1, EVL, EZR, F2R, F5, FABP5, FAM110A, FAM241A, FAM89B, FANK1, FAS, FASLG, FAU, FBP1, FCMR, FCRL3, FKBP11, FKBP5, FLT3LG, FOSL2, FOXO1, FOXP3, FRMD4B, FRY, FTL, FUT7, FXYD1, FXYD5, FYB1, GABARAPL1, GADD45A, GADD45B, GADD45G, GALNT2, GAPDH, GBP1, GBP2, GCA, GCHFR, GCNT1, GGA1, GGA2, GIMAP1, GIMAP4, GIMAP7, GIMAP8, GK, GLRX, GMFG, GNAQ, GNAS, GNLY, GNPTAB, GOLIM4, GPHN, GPI, GPR174, GPR18, GPR183, GPR65, GRK5, GRPEL2, GTF3C1, GTF3C6, GYG1, GYPC, GZMA, GZMB, GZMH, GZMK, GZMM, HAPLN3, HAVCR2, HBP1, HCST, HDAC7, HLA-A, HLA-DMA, HLA-DPA1, HLA-DPB1, HLA-DQA1, HLA-DRA, HLA-DRB1, HLA-F, HLTF, HMGN1, HOPX, HPGD, HS3ST3B1, HSPA1A, HSPB1, HTATIP2, HTRA1, HYCC1, ICA1, ICAM2, ICOS, ID2, ID3, IFI27L2, IFI44, IFI6, IFITM1, IFNAR2, IFNG, IGF2R, IKZF2, IKZF3, IKZF4, IL10RA, IL17RE, IL1R1, IL1R2, IL23R, IL26, IL2RA, IL2RB, IL2RG, IL32, IL4I1, IL6R, IL7R, INPP5F, IPCEF1, IRF1, IRF4, IRS2, ISG20, ITGA1, ITGA6, ITGAE, ITGAM, ITGB1, ITGB2, ITGB7, ITM2A, ITM2C, JAML, KAT2B, KDM5B, KDSR, KLF13, KLF2, KLF3, KLF9, KLRB1, KLRC4, KLRD1, LAG3, LAIR2, LAPTM4B, LAPTM5, LAYN, LCP1, LDHA, LEF1, LEPROT, LFNG, LGALS3, LGALS9, LIMD2, LIMS1, LITAF, LMNA, LMO4, LRRC61, LST1, LTA, LTB, LY6E, LYAR, LYPLA1, LYST, M6PR, MAF, MAGED2, MAL, MAP3K1, MAPK13, MAST4, MATK, MED15, METRNL, MGAT4A, MGST2, MIS18BP1, MKNK2, MKRN1, MLLT3, MNAT1, MORC3, MT2A, MX1, MXD4, MYADM, MYBL1, MYC, MYL12B, MYL6, MYL6B, MZT2B, NAMPT, NANS, NAP1L4, NAPG, NCF4, NCOA3, NCOR1, NCR3, NDRG1, NDUFB2, NELL2, NETO2, NFE2L2, NHS, NHSL2, NICOL1, NINJ2, NKG7, NOP53, NOSIP, NPDC1, NR3C1, NSD3, NSMCE1, NSUN6, NT5C, NTRK2, NUCB2, OAS1, OAZ1, OPTN, ORAI2, OSTF1, OTUD5, OTULIN, P2RY8, PABPC1, PAIP2, PAK2, PBXIP1, PCED1B, PCSK1N, PDCD1, PDCD4, PDE3B, PDE4A, PDE4D, PECAM1, PELI1, PGM2L1, PHACTR2, PHTF2, PIM2, PIM3, PITPNC1, PKD2, PKIG, PKM, PLAAT4, PLEK, PLEKHF1, PLEKHG3, PLIN2, PLP2, PMAIP1, PMCH, POU2F2, PPA1, PPARG, PPM1G, PPP1R14B, PPP2R5C, PRDX1, PRDX6, PREX1, PRF1, PRKCH, PSME2, PTER, PTGER2, PTK2B, PTMS, PTP4A3, PTPN22, PTPN4, PTPN7, PTPRC, PYHIN1, R3HDM4, RAB11FIP1, RAB27A, RAB29, RABEP1, RASA3, RASGRP2, RASSF1, RASSF3, RBL2, RBM17, RBPJ, RCAN3, REXO2, RGCC, RGL4, RGS1, RGS16, RGS9, RHBDD2, RILPL2, RIPOR2, RNF213, RORA, RPL10, RPL11, RPL12, RPL13, RPL13A, RPL14, RPL15, RPL18, RPL18A, RPL19, RPL21, RPL22, RPL23, RPL23A, RPL26, RPL27A, RPL29, RPL3, RPL30, RPL32, RPL34, RPL35A, RPL36, RPL36A, RPL37, RPL37A, RPL38, RPL39, RPL5, RPL7, RPL8, RPL9, RPLP0, RPLP1, RPLP2, RPS11, RPS12, RPS13, RPS14, RPS15A, RPS16, RPS18, RPS2, RPS20, RPS21, RPS23, RPS24, RPS25, RPS27, RPS27L, RPS29, RPS3, RPS3A, RPS4X, RPS5, RPS6, RPS8, RTKN2, RUNX3, S100A10, S100A11, S100A4, S1PR1, S1PR4, SAMD3, SAMHD1, SAT1, SDC4, SDF4, SELL, SELPLG, SEPTIN11, SERINC5, SERPINB9, SERPINE2, SH3BGRL, SH3BGRL3, SH3BP5, SH3YL1, SHISAL2A, SHMT2, SLAMF7, SLC12A6, SLC16A1, SLC16A7, SLC25A4, SLC35G1, SLC38A1, SLC41A1, SLC44A2, SLC4A10, SLC5A3, SLCO3A1, SMAP2, SMCHD1, SMCO4, SMS, SNX9, SOCS3, SOD1, SORL1, SPATS2L, SPINT2, SPOCK2, SPRY1, SPTAN1, SQLE, SQOR, SQSTM1, SRGAP3, SRGN, SSBP3, ST3GAL5, STAM, STAT1, STING1, STX8, SUB1, SVIL, SWT1, SYTL2, SYTL3, TAGAP, TAGLN2, TBC1D4, TBCD, TC2N, TCEAL4, TCF7, TESC, TESPA1, TFRC, TGIF2, THEMIS, TIAM1, TIGIT, TIMP1, TLE4, TLE5, TM9SF2, TMEM123, TMEM154, TMEM167A, TMEM63A, TMSB10, TMSB4X, TMT1A, TNF, TNFAIP3, TNFRSF13B, TNFRSF18, TNFRSF1B, TNFRSF25, TNFRSF4, TNFRSF9, TNFSF10, TNFSF12, TNFSF14, TNFSF4, TNFSF8, TNIP3, TOX, TP53I11, TPP1, TPT1, TRABD2A, TRAK2, TRAT1, TRMT1L, TRPS1, TSHZ2, TSPAN18, TSPAN2, TTN, TULP4, TXN, TXNIP, TYMP, UBASH3B, UBC, UCP2, UGP2, UPP1, USP28, UXS1, VAV3, VCL, VDR, VIM, VMP1, WDR74, WNK1, WSB1, XCL1, XCL2, YBX3, YPEL2, YPEL3, YWHAH, YWHAQ, ZBTB32, ZBTB38, ZBTB7A, ZC2HC1A, ZC3H12D, ZCCHC14, ZEB2, ZFP36, ZFP36L1, ZNF101, ZNF292, ZNF580, ZNF683, ZNRF1, ZYX

Column: 41375_2023_1824_MOESM3_ESM.xlsx-4-gene
Caption: To unravel the biological underpinnings, we performed scRNA-seq on the BAL sample including 6,04**2**  Supplementary Table 2
Genes (873): ABCB1, ABI3, ABLIM1, ABRACL, ACP5, ACTB, ACTG1, ACTN4, ACVR1, ADA, ADAM19, ADAT2, ADD3, ADGRE5, ADI1, ADTRP, AFDN, AGMAT, AGTRAP, AHNAK, AHR, AKAP13, AKIP1, AKTIP, ALOX5AP, ANAPC16, ANK1, ANKRD12, ANKRD28, ANKS1B, ANTKMT, ANXA1, ANXA2, AOAH, APMAP, APOBEC3C, APOBEC3G, APOL3, APRT, ARAP2, ARHGAP26, ARHGDIB, ARHGEF1, ARHGEF12, ARID5B, ARL3, ARL4C, ARL6IP1, ARL6IP5, ARPC1B, ARPC3, ARPC5L, ASNS, ATF4, ATP10D, ATP13A3, ATP1B1, ATP2B1, ATP2B4, ATP5F1E, ATP5MC3, ATP5MF, ATP5MG, ATP5PB, ATP5PF, ATP6V0A1, ATP7A, ATP8A1, ATRX, ATXN1, B3GALT2, B3GNT2, BABAM2, BACH1, BATF, BBC3, BBLN, BCL2L11, BCL7C, BEX3, BHLHE40, BIN1, BIRC3, BLOC1S1, BLVRA, BPTF, BRK1, BST2, BTG1, BTN3A2, C12orf57, C12orf75, C1orf162, C3AR1, CALCOCO1, CALM3, CALR, CAPG, CAPZB, CARD16, CASP8, CBLB, CCDC107, CCDC141, CCDC167, CCDC71L, CCDC85B, CCL3, CCL4, CCL4L2, CCL5, CCND2, CCNG2, CCR4, CCR5, CCR6, CCR7, CD2, CD226, CD247, CD27, CD28, CD3D, CD4, CD40LG, CD44, CD5, CD52, CD55, CD59, CD6, CD63, CD69, CD7, CD70, CD74, CD79B, CD80, CD81, CD82, CD8A, CD8B, CD9, CD96, CDC14A, CDC25B, CDK13, CDKN2A, CDKN2B, CDKN2D, CDV3, CEACAM1, CEBPB, CEBPD, CELF2, CEP55, CFAP20, CFL1, CHD7, CHMP2A, CHN1, CHST12, CISD3, CITED2, CKLF, CLDND1, CLEC2B, CLEC2D, CLIC1, CLIC3, CLNK, CMTM6, CMTM7, COQ8A, CORO1A, CORO1B, COTL1, COX4I1, COX6C, COX8A, COXFA4, CPNE2, CPNE7, CREM, CRIP1, CRIP2, CRTAM, CSF1, CSF2, CSGALNACT1, CST7, CTLA4, CTSB, CTSC, CTSH, CTSL, CTSW, CUL9, CXCR3, CXCR4, CXCR6, CYB561, CYBA, CYRIB, CYTH1, DAAM1, DAD1, DARS1, DDB2, DDIT3, DDIT4, DESI1, DGKA, DIAPH1, DIP2B, DLG3, DNPH1, DPP4, DPYSL2, DSE, DSTN, DTHD1, DUSP1, DUSP16, DUSP4, DZIP3, E2F3, EEF1A1, EEF1B2, EFHD2, EML4, EMP1, ENO1, ENTPD1, EOMES, EPB41, EPHA1, EPSTI1, ERI1, ESYT2, ETFB, ETHE1, ETS1, ETV1, EVL, EZR, F2R, F5, FABP5, FAM107B, FAM110A, FAM241A, FAM89B, FANK1, FAS, FASLG, FAU, FBP1, FCMR, FCRL3, FKBP11, FKBP2, FKBP5, FLT3LG, FOSL2, FOXO1, FOXP3, FRMD4B, FRY, FTL, FUT7, FXYD1, FXYD5, FYB1, G3BP2, GAB3, GABARAPL1, GADD45A, GADD45B, GADD45G, GALNT2, GAPDH, GBP1, GBP2, GCA, GCHFR, GCNT1, GGA1, GGA2, GIMAP1, GIMAP4, GIMAP7, GIMAP8, GK, GLRX, GMFG, GNAQ, GNLY, GNPTAB, GOLGA8A, GOLGA8B, GOLGB1, GOLIM4, GPHN, GPI, GPR174, GPR18, GPR183, GPR65, GPSM3, GPX4, GRK5, GRPEL2, GSTP1, GTF3C1, GTF3C6, GUK1, GYG1, GYPC, GZMA, GZMB, GZMH, GZMK, GZMM, HAPLN3, HAVCR2, HBP1, HCST, HDAC7, HECA, HINT1, HIPK1, HLA-A, HLA-DMA, HLA-DPA1, HLA-DPB1, HLA-DQA1, HLA-DRA, HLA-DRB1, HLA-F, HLF, HLTF, HMGN1, HOPX, HPGD, HS3ST3B1, HSPA1A, HSPB1, HTATIP2, HTRA1, HYCC1, ICA1, ICAM2, ICAM3, ICOS, ID2, ID3, IDS, IFI27L2, IFI6, IFITM1, IFNAR2, IFNG, IGF2R, IGFBP4, IKZF2, IKZF3, IKZF4, IL10RA, IL16, IL1R1, IL1R2, IL26, IL27RA, IL2RA, IL2RB, IL2RG, IL32, IL4I1, IL6R, IL7R, INPP5F, IPCEF1, IQGAP1, IRF1, IRF4, IRS2, ISG20, ITGA1, ITGA4, ITGA6, ITGAE, ITGAM, ITGB1, ITGB2, ITGB7, ITK, ITM2A, ITM2C, JAML, JUN, JUND, KAT2B, KDM5B, KDSR, KLF13, KLF2, KLF3, KLF6, KLF9, KLRB1, KLRC4, KLRD1, KLRG1, KMT2A, KMT2C, LAG3, LAIR2, LAPTM4B, LAPTM5, LAYN, LCP1, LDHA, LDHB, LDLR, LEF1, LEPROT, LFNG, LGALS3, LGALS9, LIMD2, LIMS1, LITAF, LMNA, LMO4, LRRC61, LRRFIP1, LST1, LTA, LTB, LY6E, LYAR, LYPLA1, LYST, M6PR, MACF1, MAF, MAGED2, MAL, MAP3K1, MAPK13, MAPKAPK3, MAST4, MATK, MBNL2, MED15, METRNL, MGST2, MIB1, MICOS10, MIS18BP1, MKNK2, MKRN1, MLLT3, MNAT1, MORC3, MRPS6, MT-ATP6, MT-ATP8, MT-CO2, MT-CO3, MT-CYB, MT-ND1, MT-ND2, MT-ND3, MT-ND4, MT-ND4L, MT-ND5, MT-ND6, MT2A, MX1, MXD4, MYADM, MYBL1, MYC, MYL12B, MYL6, MYL6B, MZT2B, N4BP2, NAA38, NAMPT, NANS, NAP1L4, NAPG, NCOA3, NCOR1, NCOR2, NCR3, NDRG1, NDUFA13, NDUFB11, NDUFB2, NDUFB3, NDUFS5, NDUFS6, NEDD8, NELL2, NETO2, NFE2L2, NFKBIA, NHS, NHSL2, NICOL1, NINJ2, NKG7, NOP53, NOSIP, NPDC1, NR3C1, NSD3, NSMCE1, NSUN6, NT5C, NTRK2, NUCB2, OAS1, OAZ1, ODF2L, OPTN, OST4, OSTF1, OTUD5, OTULIN, P2RY8, PABPC1, PAG1, PAIP2, PAK2, PBXIP1, PCED1B, PCSK1N, PDCD1, PDE3B, PDE4A, PDE4D, PDIA3, PDIA6, PECAM1, PELI1, PFN1, PGM2L1, PHACTR2, PHLDA1, PHTF2, PIM2, PIM3, PITPNC1, PKD2, PKM, PLA2G2C, PLAAT4, PLEK, PLEKHF1, PLEKHG3, PLEKHO1, PLIN2, PLP2, PMAIP1, PMCH, POLR2L, POU2F2, PPA1, PPM1G, PPP1CA, PPP1R14B, PPP2R5C, PPP3CA, PRDX1, PRDX2, PRDX6, PREX1, PRF1, PRKCH, PRKX, PRMT2, PSME1, PSME2, PTER, PTGER2, PTK2B, PTMS, PTP4A3, PTPN22, PTPN4, PTPN7, PTPRC, PTTG1, PYCARD, PYHIN1, R3HDM4, RAB11FIP1, RAB27A, RAB29, RABEP1, RAC2, RALA, RALGDS, RASA3, RASGRP2, RASSF1, RASSF3, RBL2, RBM17, RBM6, RBPJ, RCAN3, RELB, REXO2, RGCC, RGL4, RGS1, RGS10, RGS16, RGS9, RHBDD2, RHOB, RILPL2, RIPOR2, RNF19A, RNF213, ROMO1, RORA, RPL10, RPL11, RPL12, RPL13, RPL13A, RPL14, RPL15, RPL18, RPL18A, RPL19, RPL21, RPL22, RPL23, RPL23A, RPL26, RPL27A, RPL29, RPL3, RPL30, RPL32, RPL34, RPL35A, RPL36, RPL36A, RPL37, RPL37A, RPL38, RPL39, RPL5, RPL7, RPL8, RPL9, RPLP0, RPLP1, RPLP2, RPS11, RPS12, RPS13, RPS14, RPS15A, RPS16, RPS18, RPS19, RPS2, RPS20, RPS21, RPS23, RPS24, RPS25, RPS26, RPS27, RPS27L, RPS29, RPS3, RPS3A, RPS4X, RPS5, RPS6, RPS6KA5, RPS8, RSRP1, RTKN2, RUNX3, S100A10, S100A11, S100A4, S1PR1, S1PR4, SAMD3, SAMHD1, SAT1, SDC4, SDF4, SEC61G, SELENOH, SELL, SELPLG, SEPTIN11, SERF2, SERINC5, SERPINB9, SERPINE2, SH3BGRL, SH3BGRL3, SH3BP5, SH3YL1, SHISAL2A, SHMT2, SLAMF7, SLC12A6, SLC16A1, SLC16A7, SLC25A4, SLC35G1, SLC38A1, SLC41A1, SLC44A2, SLC4A10, SLC5A3, SLC7A6, SLCO3A1, SLFN5, SMAD7, SMAP2, SMCHD1, SMCO4, SMS, SNX9, SOCS2, SOCS3, SOD1, SORL1, SPATS2L, SPINT2, SPOCK2, SPRY1, SPTAN1, SQLE, SQOR, SQSTM1, SRGAP3, SRGN, SSBP3, SSR2, ST3GAL5, STAM, STAT1, STK24, STX8, SUB1, SVIL, SWT1, SYNE2, SYTL2, SYTL3, TAGAP, TAGLN2, TBC1D4, TBCD, TC2N, TCEAL4, TCF7, TESC, TESPA1, TEX264, TFRC, TGIF2, THEMIS, TIAM1, TIGIT, TIMP1, TLE4, TLE5, TM9SF2, TMA7, TMEM123, TMEM154, TMEM63A, TMSB10, TMSB4X, TMT1A, TNFAIP3, TNFRSF13B, TNFRSF18, TNFRSF1B, TNFRSF25, TNFRSF4, TNFRSF9, TNFSF10, TNFSF12, TNFSF14, TNFSF4, TNFSF8, TNIP3, TOMM7, TOX, TP53I11, TPI1, TPP1, TPPP, TPT1, TRABD2A, TRAK2, TRAPPC1, TRAT1, TRMT1L, TRPS1, TSC22D3, TSHZ2, TSPAN18, TSPAN2, TSTD1, TTN, TUBA1A, TUBA4A, TULP4, TXN, TXNIP, UBA52, UBASH3B, UCP2, UGP2, UPP1, UQCR11, UQCRH, USP28, UXS1, VAV3, VCL, VDR, VIM, VMP1, VPS28, WDR74, WNK1, WSB1, XCL1, XCL2, XPC, YBX3, YPEL2, YPEL3, YWHAH, YWHAQ, ZBTB32, ZBTB38, ZBTB7A, ZC2HC1A, ZC3H12D, ZCCHC14, ZEB2, ZFP36, ZFP36L1, ZNF101, ZNF292, ZNF580, ZNF652, ZNF683, ZNRF1, ZYX

Column: 41375_2023_1824_MOESM3_ESM.xlsx-4-ENSEMBL_ID
Caption: To unravel the biological underpinnings, we performed scRNA-seq on the BAL sample including 6,04**2**  Supplementary Table 2
Genes (859): ABCB1, ABI3, ABLIM1, ABRACL, ACP5, ACTB, ACTG1, ACTN4, ACVR1, ADA, ADAM19, ADAT2, ADD3, ADGRE5, ADI1, ADTRP, AFDN, AGMAT, AGTRAP, AHNAK, AHR, AKAP13, AKIP1, AKTIP, ALOX5AP, ANAPC16, ANK1, ANKRD12, ANKRD28, ANKS1B, ANTKMT, ANXA1, ANXA2, AOAH, APMAP, APOBEC3C, APOBEC3G, APOL3, APRT, ARAP2, ARHGAP26, ARHGDIB, ARHGEF1, ARHGEF12, ARID5B, ARL3, ARL4C, ARL6IP1, ARL6IP5, ARPC1B, ARPC3, ARPC5L, ASNS, ATF4, ATP10D, ATP13A3, ATP1B1, ATP2B1, ATP2B4, ATP5F1E, ATP5MC3, ATP5MF, ATP5MG, ATP5PB, ATP5PF, ATP6V0A1, ATP7A, ATP8A1, ATRX, ATXN1, B3GALT2, B3GNT2, BABAM2, BACH1, BATF, BBC3, BBLN, BCL2L11, BCL7C, BEX3, BHLHE40, BIN1, BIRC3, BLOC1S1, BLVRA, BPTF, BRK1, BST2, BTG1, BTN3A2, C12orf57, C12orf75, C1orf162, C3AR1, CALCOCO1, CALM3, CALR, CAPG, CAPZB, CARD16, CASP8, CBLB, CCDC107, CCDC141, CCDC167, CCDC71L, CCDC85B, CCL3, CCL4, CCL4L2, CCL5, CCND2, CCNG2, CCR4, CCR5, CCR6, CCR7, CD2, CD226, CD247, CD27, CD28, CD3D, CD4, CD40LG, CD44, CD5, CD52, CD55, CD59, CD6, CD63, CD69, CD7, CD70, CD74, CD79B, CD80, CD81, CD82, CD8A, CD8B, CD9, CD96, CDC14A, CDC25B, CDK13, CDKN2A, CDKN2B, CDKN2D, CDV3, CEACAM1, CEBPB, CEBPD, CELF2, CEP55, CFAP20, CFL1, CHD7, CHMP2A, CHN1, CHST12, CISD3, CITED2, CKLF, CLDND1, CLEC2B, CLEC2D, CLIC1, CLIC3, CLNK, CMTM6, CMTM7, COQ8A, CORO1A, CORO1B, COTL1, COX4I1, COX6C, COX8A, COXFA4, CPNE2, CPNE7, CREM, CRIP1, CRIP2, CRTAM, CSF1, CSF2, CSGALNACT1, CST7, CTLA4, CTSB, CTSC, CTSH, CTSL, CTSW, CUL9, CXCR3, CXCR4, CXCR6, CYB561, CYBA, CYRIB, CYTH1, DAAM1, DAD1, DARS1, DDB2, DDIT3, DDIT4, DESI1, DGKA, DIAPH1, DIP2B, DLG3, DNPH1, DPP4, DPYSL2, DSE, DSTN, DTHD1, DUSP1, DUSP16, DUSP4, DZIP3, E2F3, EEF1A1, EEF1B2, EFHD2, EML4, EMP1, ENO1, ENTPD1, EOMES, EPB41, EPHA1, EPSTI1, ERI1, ESYT2, ETFB, ETHE1, ETS1, ETV1, EVL, EZR, F2R, F5, FABP5, FAM107B, FAM110A, FAM241A, FAM89B, FANK1, FAS, FASLG, FAU, FBP1, FCMR, FCRL3, FKBP11, FKBP2, FKBP5, FLT3LG, FOSL2, FOXO1, FOXP3, FRMD4B, FRY, FTL, FUT7, FXYD1, FXYD5, FYB1, G3BP2, GAB3, GABARAPL1, GADD45A, GADD45B, GADD45G, GALNT2, GAPDH, GBP1, GBP2, GCA, GCHFR, GCNT1, GGA1, GGA2, GIMAP1, GIMAP4, GIMAP7, GIMAP8, GK, GLRX, GMFG, GNAQ, GNLY, GNPTAB, GOLGA8A, GOLGA8B, GOLGB1, GOLIM4, GPHN, GPI, GPR174, GPR18, GPR183, GPR65, GPSM3, GPX4, GRK5, GRPEL2, GSTP1, GTF3C1, GTF3C6, GUK1, GYG1, GYPC, GZMA, GZMB, GZMH, GZMK, GZMM, HAPLN3, HAVCR2, HBP1, HCST, HDAC7, HECA, HINT1, HIPK1, HLA-A, HLA-DMA, HLA-DPA1, HLA-DPB1, HLA-DQA1, HLA-DRA, HLA-DRB1, HLA-F, HLF, HLTF, HMGN1, HOPX, HPGD, HS3ST3B1, HSPA1A, HSPB1, HTATIP2, HTRA1, HYCC1, ICA1, ICAM2, ICAM3, ICOS, ID2, ID3, IDS, IFI27L2, IFI6, IFITM1, IFNAR2, IFNG, IGF2R, IGFBP4, IKZF2, IKZF3, IKZF4, IL10RA, IL16, IL1R1, IL1R2, IL26, IL27RA, IL2RA, IL2RB, IL2RG, IL32, IL4I1, IL6R, IL7R, INPP5F, IPCEF1, IQGAP1, IRF1, IRF4, IRS2, ISG20, ITGA1, ITGA4, ITGA6, ITGAE, ITGAM, ITGB1, ITGB2, ITGB7, ITK, ITM2A, ITM2C, JAML, JUN, JUND, KAT2B, KDM5B, KDSR, KLF13, KLF2, KLF3, KLF6, KLF9, KLRB1, KLRC4, KLRD1, KLRG1, KMT2A, KMT2C, LAG3, LAIR2, LAPTM4B, LAPTM5, LAYN, LCP1, LDHA, LDHB, LDLR, LEF1, LEPROT, LFNG, LGALS3, LGALS9, LIMD2, LIMS1, LITAF, LMNA, LMO4, LRRC61, LRRFIP1, LST1, LTA, LTB, LY6E, LYAR, LYPLA1, LYST, M6PR, MACF1, MAF, MAGED2, MAL, MAP3K1, MAPK13, MAPKAPK3, MAST4, MATK, MBNL2, MED15, METRNL, MGST2, MIB1, MICOS10, MIS18BP1, MKNK2, MKRN1, MLLT3, MNAT1, MORC3, MRPS6, MT2A, MX1, MXD4, MYADM, MYBL1, MYC, MYL12B, MYL6, MYL6B, MZT2B, N4BP2, NAA38, NAMPT, NANS, NAP1L4, NAPG, NCOA3, NCOR1, NCR3, NDRG1, NDUFA13, NDUFB11, NDUFB2, NDUFB3, NDUFS5, NDUFS6, NEDD8, NELL2, NETO2, NFE2L2, NFKBIA, NHS, NHSL2, NICOL1, NINJ2, NKG7, NOP53, NOSIP, NPDC1, NR3C1, NSD3, NSMCE1, NSUN6, NT5C, NTRK2, NUCB2, OAS1, OAZ1, ODF2L, OPTN, OST4, OSTF1, OTUD5, OTULIN, P2RY8, PABPC1, PAG1, PAIP2, PAK2, PBXIP1, PCED1B, PCSK1N, PDCD1, PDE3B, PDE4A, PDE4D, PDIA3, PDIA6, PECAM1, PELI1, PFN1, PGM2L1, PHACTR2, PHLDA1, PHTF2, PIM2, PIM3, PITPNC1, PKD2, PKM, PLAAT4, PLEK, PLEKHF1, PLEKHG3, PLEKHO1, PLIN2, PLP2, PMAIP1, PMCH, POLR2L, POU2F2, PPA1, PPM1G, PPP1CA, PPP1R14B, PPP2R5C, PPP3CA, PRDX1, PRDX2, PRDX6, PREX1, PRF1, PRKCH, PRKX, PRMT2, PSME1, PSME2, PTER, PTGER2, PTK2B, PTMS, PTP4A3, PTPN22, PTPN4, PTPN7, PTPRC, PTTG1, PYCARD, PYHIN1, R3HDM4, RAB11FIP1, RAB27A, RAB29, RABEP1, RAC2, RALA, RALGDS, RASA3, RASGRP2, RASSF1, RASSF3, RBL2, RBM17, RBM6, RBPJ, RCAN3, RELB, REXO2, RGCC, RGL4, RGS1, RGS10, RGS16, RGS9, RHBDD2, RHOB, RILPL2, RIPOR2, RNF19A, RNF213, ROMO1, RORA, RPL10, RPL11, RPL12, RPL13, RPL13A, RPL14, RPL15, RPL18, RPL18A, RPL19, RPL21, RPL22, RPL23, RPL23A, RPL26, RPL27A, RPL29, RPL3, RPL30, RPL32, RPL34, RPL35A, RPL36, RPL36A, RPL37, RPL37A, RPL38, RPL39, RPL5, RPL7, RPL8, RPL9, RPLP0, RPLP1, RPLP2, RPS11, RPS12, RPS13, RPS14, RPS15A, RPS16, RPS18, RPS19, RPS2, RPS20, RPS21, RPS23, RPS24, RPS25, RPS26, RPS27, RPS27L, RPS29, RPS3, RPS3A, RPS4X, RPS5, RPS6, RPS6KA5, RPS8, RSRP1, RTKN2, RUNX3, S100A10, S100A11, S100A4, S1PR1, S1PR4, SAMD3, SAMHD1, SAT1, SDC4, SDF4, SEC61G, SELENOH, SELL, SELPLG, SEPTIN11, SERF2, SERINC5, SERPINB9, SERPINE2, SH3BGRL, SH3BGRL3, SH3BP5, SH3YL1, SHISAL2A, SHMT2, SLAMF7, SLC12A6, SLC16A1, SLC16A7, SLC25A4, SLC35G1, SLC38A1, SLC41A1, SLC44A2, SLC4A10, SLC5A3, SLC7A6, SLCO3A1, SLFN5, SMAD7, SMAP2, SMCHD1, SMCO4, SMS, SNX9, SOCS2, SOCS3, SOD1, SORL1, SPATS2L, SPINT2, SPOCK2, SPRY1, SPTAN1, SQLE, SQOR, SQSTM1, SRGAP3, SRGN, SSBP3, SSR2, ST3GAL5, STAM, STAT1, STK24, STX8, SUB1, SVIL, SWT1, SYNE2, SYTL2, SYTL3, TAGAP, TAGLN2, TBC1D4, TBCD, TC2N, TCEAL4, TCF7, TESC, TESPA1, TEX264, TFRC, TGIF2, THEMIS, TIAM1, TIGIT, TIMP1, TLE4, TLE5, TM9SF2, TMA7, TMEM123, TMEM154, TMEM63A, TMSB10, TMSB4X, TMT1A, TNFAIP3, TNFRSF13B, TNFRSF18, TNFRSF1B, TNFRSF25, TNFRSF4, TNFRSF9, TNFSF10, TNFSF12, TNFSF14, TNFSF4, TNFSF8, TNIP3, TOMM7, TOX, TP53I11, TPI1, TPP1, TPPP, TPT1, TRABD2A, TRAK2, TRAPPC1, TRAT1, TRMT1L, TRPS1, TSC22D3, TSHZ2, TSPAN18, TSPAN2, TSTD1, TTN, TUBA1A, TUBA4A, TULP4, TXN, TXNIP, UBA52, UBASH3B, UCP2, UGP2, UPP1, UQCR11, UQCRH, USP28, UXS1, VAV3, VCL, VDR, VIM, VMP1, VPS28, WDR74, WNK1, WSB1, XCL1, XCL2, XPC, YBX3, YPEL2, YPEL3, YWHAH, YWHAQ, ZBTB32, ZBTB38, ZBTB7A, ZC2HC1A, ZC3H12D, ZCCHC14, ZEB2, ZFP36, ZFP36L1, ZNF101, ZNF292, ZNF580, ZNF652, ZNF683, ZNRF1, ZYX
